Paper: PMC9023741
Gene lists read by software from the paper's tables and supplementary files (Rummagene). Names were converted to human gene symbols, whatever the organism studied; row order is not kept.

Column: Table4.xlsx-ConserveMarker_EC-Unnamed_0
Caption: Click here for additional data file
Genes (794): A1CF ABCC3 ABRACL ACAA2 ACAT2 ACOT11 ACOX1 ACP1 ACTG1 ADI1 ADIRF ADTRP AGPAT2 AGR2 AGR3 AHCY AHCYL2 AHNAK AHSA1 AIFM3 AKAP1 AKAP19 AKR1B10 AKR1C3 ALDH18A1 ALDH2 ALDOA ALG5 AMN ANKRD10 ANKRD11 ANPEP ANXA11 ANXA2 ANXA4 ANXA7 AOC1 APOBR APOD ARGLU1 ARHGAP27 ARL6IP1 ARPC3 ASS1 ATF3 ATG3 ATIC ATOX1 ATP1A1 ATP1B3 ATP5F1A ATP5F1B ATP5F1C ATP5F1D ATP5F1E ATP5MC3 ATP5ME ATP5MF ATP5MK ATP5PB ATP5PO AURKAIP1 AVPI1 B2M B3GNT3 BBLN BCAS1 BEX3 BLOC1S1 BRD2 BRI3BP BSG BTG2 BUD23 C12orf75 C19orf33 C1QBP C1orf122 C1orf21 C6orf141 C6orf62 C9orf152 CA1 CA12 CA2 CA4 CACNA1A CAMK2N1 CAPG CAPN1 CAPN2 CAPN5 CAPNS1 CARHSP1 CAT CBX6 CCAR1 CCDC107 CCDC12 CCL15 CCL28 CCND2 CCNL1 CD164 CD63 CD74 CD9 CDC37 CDC42EP5 CDH1 CDK2AP2 CDK5RAP3 CDX1 CDX2 CEACAM1 CEACAM5 CEACAM7 CEBPA CENPW CES1 CES2 CFDP1 CFL1 CHCHD2 CHGA CHGB CHID1 CHLSN CHMP2B CHMP5 CHP1 CHP2 CHPT1 CIAO2A CIB1 CIRBP CISD1 CISD3 CKB CKMT1B CKS1B CLCA1 CLDN23 CLDN3 CLDN7 CLIC1 CLTB CMC1 CMPK1 CNIH4 COL17A1 COPS9 COQ8A COTL1 COX17 COX5A COX5B COX6A1 COX7A2 COX7C COXFA4 COXFA4L3 CRELD2 CRYBA2 CSTB CTSD CTSS CTSZ CUTA CYB5R3 CYC1 CYSTM1 DCXR DDAH1 DDB1 DDC DDIT3 DDOST DDX17 DDX18 DDX24 DDX5 DEK DENND2A DHRS11 DNAJA1 DNAJB1 DPP7 DSC2 DSG2 DUSP23 DYNLL2 EBNA1BP2 EDN1 EEF1B2 EEF1D EFNA1 EFNB1 EGR1 EIF3H EIF3K EIF3M EIF4EBP1 EIF4G1 EIF6 ELAPOR1 EMC4 EMC9 EMP1 ENO1 ENTPD5 ENTPD8 EPCAM EPS8 ERBB2 ERH ETHE1 ETNK1 ETS2 EXOC7 EZR FAAP20 FABP1 FABP2 FABP5 FAM133B FAM162A FAM3D FAM50A FAU FCGBP FDX1 FEV FHL2 FKBP11 FKBP2 FLOT1 FNBP1L FNTA FOS FOSB FOXP1 FTH1 FUCA1 FUCA2 FUS FUT3 FXYD3 G3BP2 GALE GALM GAPDH GAS6 GCH1 GCNT3 GDF15 GDPD3 GFPT1 GGCT GGH GGT6 GHITM GINS2 GIPC1 GLRX GNAS GNG5 GOLM1 GOT1 GPA33 GPR15LG GPRC5A GPT GPX2 GPX4 GSKIP GSN GSTP1 GTF2I GUCA2A GUCA2B GUCD1 H1-10 H1-2 H3-3B H4C3 HACD3 HADH HADHB HEPACAM2 HEPH HIGD1A HIGD2A HLA-B HLA-C HLA-DRB1 HLA-E HLA-F HMGA1 HMGB1 HMGB2 HMGN3 HNRNPDL HNRNPF HNRNPH1 HOXA10 HOXB9 HPGD HRCT1 HSBP1 HSBP1L1 HSD11B2 HSD17B2 HSP90AA1 HSP90B1 HSPA1B ICAM3 ID1 ID2 ID3 IDH2 IER2 IER3 IFI27 IGFBP3 IL1R2 IL32 IMPA2 IMPDH2 INF2 IRF1 ISG20 ISOC2 ITGA6 ITGB4 ITLN1 ITM2C JPT1 JUNB JUND KCNN4 KCTD12 KDELR2 KLF4 KLF5 KLK1 KRT18 KRT19 KRT20 KRT8 LAD1 LAMA1 LAMB3 LDHB LEFTY1 LGALS2 LGALS3 LGALS4 LIPH LITAF LLGL2 LMAN2 LRATD1 LRRC26 LRRFIP1 LRRFIP2 LSR LTBR LUC7L3 LYPD8 LYPLA1 MALL MAOA MAP1LC3A MARCKSL1 MAT2A MATR3 MCRIP2 MDH2 MDK METTL26 MGAT4B MGST1 MGST2 MGST3 MICOS10 MISP MKKS MLEC MLXIPL MOB1A MPC1 MPST MPZL2 MRPL11 MRPL13 MRPL14 MRPL20 MRPL51 MRPS15 MRPS22 MRPS25 MRPS9 MS4A12 MS4A8 MT1E MT1G MT1H MT1M MT1X MT2A MTDH MTMR11 MUC1 MUC12 MUC13 MUC2 MUC4 MVP MYC MYDGF MYH14 MYH9 MYL12A MYL12B MYL6 MYL6B MYO1A MYO1D MYO5B N4BP2L2 NAA20 NACA NANS NARF NBL1 NBPF1 NDRG1 NDRG2 NDUFA10 NDUFA2 NDUFA6 NDUFAB1 NDUFS3 NDUFV2 NEDD4L NEDD8 NENF NET1 NEU1 NEUROD1 NFATC2IP NHERF1 NICOL1 NISCH NME1 NME3 NOX1 NOXO1 NPDC1 NPM1 NQO1 NR4A1 NRDC NSA2 NUCLEOLIN NUDT22 NUDT5 NUPR1 NXPE4 OLFM4 OSTC P4HB PABPC1 PABPN1 PADI2 PAM PAPSS2 PARM1 PARP4 PCBP1 PCK1 PCK2 PCSK1N PDCD4 PDE4C PDHA1 PDIA3 PDIA6 PDLIM1 PDXK PEMT PFN1 PGK1 PGRMC1 PHB1 PHGR1 PHLDA2 PIGR PKP2 PLA2G10 PLA2G2A PLAC8 PLAUR PLBD1 PLEKHJ1 PLP2 PLPP2 PLS1 PNISR PNN POF1B POLE4 PPA2 PPARG PPDPF PPIA PPIB PPIC PPP1CA PPP1CC PPP1R11 PPP1R2 PPP1R7 PRAP1 PRDX6 PRELID1 PRR13 PRR15 PRSS8 PSAP PSMA3 PSMA5 PSMB10 PSMG2 PTK6 PTMS PTOV1 PTTG1 PXMP2 PXN PYCARD PYGB PYY QDPR QPCT RAB11FIP1 RABL6 RAC1 RACK1 RAD23A RALA RALY RAMP1 RANBP1 RAPGEFL1 RARRES2 RASA4 RASD1 RASSF7 RBM3 RBM39 RBM47 RBM5 REG4 RER1 RETNLB RETSAT REX1BD RFK RGS2 RHBDD2 RHOB RHOC RILP RNASE1 RNASEH2C RNF186 ROCK1 RPL10 RPL10A RPL15 RPL17 RPL18A RPL21 RPL23 RPL23A RPL29 RPL32 RPL36AL RPL41 RPL6 RPL7 RPL7A RPL8 RPLP0 RPLP1 RPLP2 RPN2 RPS10 RPS14 RPS16 RPS18 RPS19 RPS2 RPS26 RPS29 RPS3 RPS5 RPS6 RPS7 RPSA RRBP1 RSF1 S100A10 S100A13 S100A14 S100A6 SAT2 SCAF11 SCAND1 SCG5 SCGN SCNN1A SCT SDC1 SDCBP2 SDHB SDHD SEC11C SELENBP1 SELENOK SELENOP SELENOS SELENOW SEPHS2 SERINC2 SERP1 SERPINA1 SFN SFT2D1 SH3BGRL3 SH3YL1 SHD SIAE SLC12A2 SLC16A3 SLC25A3 SLC25A5 SLC26A2 SLC26A3 SLC29A4 SLC35A3 SLC38A10 SLC39A5 SLC44A4 SLC51B SLC52A2 SLC67A1 SLPI SMAGP SMIM14 SMIM26 SNORC SNRNP25 SNX3 SOD1 SOX4 SPATS2L SPCS2 SPINK4 SPINT2 SPTSSA SQOR SRI SRRM2 SRSF11 SSBP3 ST14 ST6GALNAC1 STAP2 STARD10 STAT3 SUB1 SUCLG1 SULT1B1 SUPT5H SYNGR2 SYPL1 SYT13 TAGLN2 TAX1BP3 TBCB TCEA3 TCEAL4 TERF2IP TFF1 TFF3 TGIF1 TINAGL1 TJP3 TM4SF5 TMA7 TMBIM1 TMBIM4 TMBIM6 TMCO1 TMED10 TMED9 TMEM106C TMEM171 TMEM176A TMEM176B TMEM205 TMEM238L TMEM45B TMEM54 TMEM60 TMEM98 TMOD3 TMPRSS2 TMPRSS4 TMSB10 TMSB4X TNFRSF1A TNFSF10 TNIP1 TOMM20 TPH1 TPI1 TPM3 TPMT TPSG1 TRA2B TRABD TRAPPC4 TRIB1 TRIM31 TRIP10 TSFM TSPAN1 TSPAN15 TSPAN3 TSPO TSSC4 TST TTLL12 TTR TUBA1A TUBA1B TUBA1C TUBA4A TXN TXNIP UBC UBE2B UBE2C UBE2S UBXN1 UGDH UGP2 UGT2B17 UQCR10 UQCRH UQCRQ UROD USP22 VAMP2 VAMP8 VDAC1 VDAC2 VDAC3 VILL VPS13A VSIG2 WASF2 WDR1 WDR6 WIPI1 WSB1 XBP1 XRCC6 YWHAH YWHAQ ZBTB38 ZFP36 ZFP36L2 ZG16 ZG16B ZKSCAN1 ZNF207 ZNF428 ZNF580 ZNF90

Column: Table4.xlsx-DEG_inf_vs_con-Unnamed_0
Caption: Click here for additional data file
Genes (846): ABCA5 ACADVL ACSL5 ACTB ACTG1 ACTN4 ACTR2 AFF4 AGR2 AHI1 AKAP9 ALDOA ALKBH7 ANAPC16 ANKRD11 ANKRD12 ANP32B ANXA2 ANXA7 AP2M1 APOD APP APRT ARC ARF1 ARF4 ARFGEF3 ARGLU1 ARL6IP4 ARLN ARPC1B ARPC2 ARPC3 ARPC4 ATF3 ATF4 ATOX1 ATP2A2 ATP5F1B ATP5F1E ATP5IF1 ATP5MC1 ATP5MC2 ATP5MC3 ATP5ME ATP5MG ATP5MJ ATP5MK ATP5PB ATP5PD ATP5PF ATP5PO ATP6V0A1 ATP6V0E1 ATP6V1B2 ATP6V1F ATP6V1G1 ATRX AURKAIP1 B2M BAG1 BBLN BCAP31 BEX1 BEX2 BEX3 BRD2 BRK1 BSG BTF3 BTG1 BTG2 BUD23 C11orf58 C12orf57 C12orf75 C19orf53 C2CD4B C6orf141 CACNA1D CALM1 CALM2 CALM3 CALR CAMK2D CAMK2N1 CAPNS1 CAPZA2 CARHSP1 CAST CASZ1 CBX6 CCDC107 CCDC12 CCNI CCNL1 CCT3 CD164 CD59 CD63 CD74 CDC42 CDH17 CDHR3 CDHR5 CDK5RAP3 CDKN1A CDKN2A CES1 CFL1 CHCHD10 CHCHD2 CHGA CHGB CHLSN CHMP1B CHMP3 CIAO2B CIRBP CISD1 CKB CLDN3 CLDN4 CLDN7 CLIC1 CLTC CNBP COA3 COMMD6 COPE COPS9 COPZ1 COTL1 COX17 COX4I1 COX5A COX5B COX6A1 COX6B1 COX6C COX7A2 COX7A2L COX7B COX7C COX8A COXFA4L3 CPE CRYBA2 CSDE1 CSNK2B CST3 CSTB CTSA CTSD CUTA CYBA CYCS CYP2W1 CYSTM1 DAZAP2 DBI DDAH2 DDB1 DDC DDT DDX17 DDX46 DDX5 DGUOK DMAC1 DNAJA1 DNAJB1 DNAJB2 DNAJB6 DNAJC12 DNAJC7 DPP7 DRAP1 DSP DST DSTN DUSP1 DUSP2 DYNLL1 DYNLL2 DYNLRB1 DYNLT1 ECH1 EDF1 EEF1A1 EEF1B2 EEF1D EEF2 EGR1 EGR2 EGR3 EGR4 EID1 EIF1 EIF3A EIF3E EIF3F EIF3H EIF3K EIF3L EIF4A2 EIF4B EIF4E EIF4G2 EIF5 EIF5A EIF6 ELF3 ELOB EMC10 ENO1 ENY2 EPCAM ERBB3 ERGIC3 ERH ERI3 ERP29 ETFB ETHE1 EXOC7 EZR FABP1 FABP5 FAM133B FAM162A FAM174C FAM177A1 FAM3D FAM50A FAU FBXL15 FCGRT FEV FIBP FKBP1A FKBP2 FKBP8 FOS FOSB FOXP1 FTH1 FTL FUS FXYD3 G3BP2 GABARAPL2 GADD45GIP1 GAPDH GCG GCH1 GCLC GHITM GIPR GLUL GMDS GNAQ GNAS GNB2 GNG2 GPBP1 GPR160 GPX1 GPX4 GRN GSTK1 GSTP1 GTF2A2 GTF2I GUCY2C GUK1 GULP1 H2AZ1 H3-3A H3-3B H4C3 HADHA HAX1 HDAC1 HDLBP HEBP2 HERPUD1 HIGD2A HINT1 HINT2 HLA-A HLA-B HLA-C HLA-E HMGB1 HMGCS2 HMGN1 HMGN2 HMGN3 HNRNPA0 HNRNPA1 HNRNPA2B1 HNRNPA3 HNRNPC HNRNPDL HNRNPH1 HNRNPK HNRNPR HOXB13 HOXB9 HSBP1 HSD17B12 HSP90AA1 HSP90AB1 HSP90B1 HSPA1A HSPA1B HSPA5 HSPA8 HSPB1 HSPE1 HSPH1 HYI ID1 ID2 ID3 IDS IER2 IFI27 IGFBP3 ILF3 INSM1 INSR ISCU ISG15 ITM2B ITM2C JCHAIN JTB JUN JUNB JUND JUP KCTD12 KDELR1 KDM6B KIF12 KIF5B KIF5C KLF4 KLF6 KMT2A KRT10 KRT18 KRT19 KRT8 KTN1 LAMP1 LAMTOR1 LAMTOR4 LCN2 LENG8 LGALS3 LGALS3BP LGALS4 LLGL2 LMNA LRPAP1 LRRFIP1 LSM7 LTAP1 LUC7L3 MACROH2A1 MAGED2 MAP1LC3B MAPKAPK2 MARCKS MARCKSL1 MATR3 MCL1 MDK MDM4 METAP2 METTL26 MGLL MGST2 MGST3 MIEN1 MIF MLF2 MORF4L1 MPHOSPH8 MPST MRPL33 MRPL41 MRPL51 MRPL54 MRPS34 MS4A8 MT-ATP6 MT-CO1 MT-CO2 MT-CO3 MT-CYB MT-ND1 MT-ND2 MT-ND3 MT-ND4 MT-ND4L MT-ND5 MT-ND6 MT1F MT1G MT2A MTCH2 MUC13 MYL12B MZT2B N4BP2L2 NAP1L1 NAPA NBEAL1 NCOR1 NDUFA1 NDUFA11 NDUFA13 NDUFA2 NDUFA5 NDUFAB1 NDUFAF8 NDUFB1 NDUFB10 NDUFB11 NDUFB2 NDUFB7 NDUFB8 NDUFB9 NDUFS3 NDUFS5 NDUFS6 NDUFS7 NDUFS8 NEDD9 NENF NEU1 NEUROD1 NFASC NFKBIA NFKBIZ NHP2 NICOL1 NISCH NKX2-2 NME3 NONO NOP53 NOP56 NOSIP NOVA1 NPC2 NPDC1 NPM1 NPW NR4A1 NR4A2 NT5C3A NTHL1 NUCKS1 NUDC NUDT14 NUPR1 OAZ2 OCIAD2 OGA OLFM4 P4HB P4HTM PABPC1 PAM PARK7 PARP1 PBXIP1 PCBD1 PCBP2 PCM1 PCSK1 PCSK1N PDAP1 PDXDC1 PEMT PERP PFDN2 PFDN5 PFN1 PFN2 PHGR1 PHIP PIGR PKDCC PKIB PKM PLAC8 PLD3 PLEKHJ1 PNISR PNKD PNN PNRC1 POLR2G POLR2I POLR2J POLR2K POLR2L POMP PPA1 PPDPF PPIA PPIB PPP1R2 PPP2R1A PRAC1 PRDX1 PRDX2 PRDX5 PRDX6 PRRC2C PRSS3 PRUNE2 PSAP PSMA4 PSMB1 PSMB5 PSMB6 PSMB7 PSMB8 PSMD8 PSME1 PTMA PTMS PTOV1 PTP4A2 PYY QDPR QTRT1 RAB11A RAB11B RAB11FIP1 RAB26 RAB27A RAB2A RAB3B RAB3GAP2 RAB7A RABAC1 RABL6 RAC1 RACK1 RAD23A RAMP1 RANBP1 RASD1 RASSF6 RBM25 RBM3 RBM39 RBM47 RBM8A RBX1 RCAN3 REG4 RGS2 RHEB RHOB RHOC RNASEH2C RNF181 RNF7 RNPS1 ROMO1 RPL10 RPL10A RPL11 RPL12 RPL13 RPL13A RPL14 RPL15 RPL17 RPL18 RPL18A RPL19 RPL21 RPL22 RPL22L1 RPL23 RPL23A RPL24 RPL26 RPL27 RPL27A RPL28 RPL29 RPL3 RPL30 RPL31 RPL32 RPL34 RPL35 RPL35A RPL36 RPL36A RPL36AL RPL37 RPL37A RPL38 RPL39 RPL4 RPL41 RPL5 RPL6 RPL7 RPL7A RPL8 RPL9 RPLP0 RPLP1 RPLP2 RPS10 RPS11 RPS12 RPS13 RPS14 RPS15 RPS15A RPS16 RPS18 RPS19 RPS2 RPS20 RPS21 RPS23 RPS24 RPS25 RPS26 RPS27 RPS27A RPS27L RPS28 RPS29 RPS3 RPS3A RPS4X RPS4Y1 RPS5 RPS6 RPS7 RPS8 RPS9 RPSA RSRP1 S100A10 S100A11 S100A13 S100A6 SARAF SAT1 SAT2 SCAF11 SCAND1 SCG5 SCGN SCP2 SCT SDF2L1 SEC61A1 SEC61B SEC61G SEC62 SELENOK SELENOM SELENOW SERBP1 SERF2 SERGEF SERINC2 SERP1 SERPINB1 SERTAD1 SET SEZ6L2 SF1 SF3B2 SF3B5 SFPQ SH3BGRL3 SH3KBP1 SIRAL2 SIVA1 SKP1 SLC18A1 SLC25A5 SLC25A6 SLC38A11 SLC44A1 SLIRP SMDT1 SMIM22 SMIM24 SNRPC SNRPD2 SNRPE SOD1 SOD2 SON SOX4 SPCS1 SPCS2 SPINK1 SPINT2 SQSTM1 SRI SRP14 SRP9 SRRM2 SRSF2 SRSF3 SRSF7 SRSF9 SSBP3 SSR2 SSR4 ST13 ST6GAL1 STARD10 STAT3 STMN1 SUB1 SUMO1 SUMO2 SURF1 SYF2 SYT13 TAF1D TAGLN2 TALDO1 TAPBP TBCA TCEAL4 TCF25 TENT5A TFF1 TFF3 TFPI TIMM13 TIMM8B TIMP1 TM4SF5 TM9SF3 TMA7 TMBIM4 TMBIM6 TMEM141 TMEM147 TMEM14B TMEM176B TMEM179B TMEM219 TMEM258 TMEM54 TMEM59 TMSB10 TMSB4X TNRC6B TOB1 TOMM22 TOMM7 TP53I3 TPD52 TPH1 TPM3 TPPP3 TPR TPT1 TRA2B TRAPPC4 TRIR TSC22D1 TSPAN1 TSPAN8 TSTD1 TTC3 TTR TUBA1A TUBB TUBB4B TUFM TXN TXNDC17 UBA52 UBB UBC UBE2B UBE2D2 UBE2D3 UBE2L3 UBE2S UBXN1 UCP2 UFC1 UQCC2 UQCC3 UQCC5 UQCR10 UQCR11 UQCRB UQCRC1 UQCRFS1 UQCRH UQCRQ USF2 UXT VAMP2 VAMP8 VAPA VMP1 VPS28 VWA5B2 WDR83OS WFDC2 WSB1 XBP1 YBX1 YIF1A YPEL5 YTHDC1 YWHAB YWHAE YWHAQ YWHAZ ZFP36 ZFP36L2 ZG16 ZNF207 ZNF593 ZNF706 ZNHIT1

Column: Table4.xlsx-DEG_noninf_vs_con-Unnamed_0
Caption: Click here for additional data file
Genes (732): ACTB ACTG1 AFF4 AGR2 AHI1 ALDOA ALKBH7 ANAPC11 ANAPC16 ANKRD11 ANKRD12 ANP32B ANXA2 ANXA7 AP2M1 AP2S1 APOD APRT ARC ARFGEF3 ARL2 ARLN ARPC2 ARPC3 ARPC4 ATF3 ATP2A2 ATP5F1B ATP5F1C ATP5F1D ATP5F1E ATP5IF1 ATP5MC2 ATP5MC3 ATP5ME ATP5MF ATP5MG ATP5MJ ATP5MK ATP5PB ATP5PD ATP5PF ATP5PO ATP6AP1 ATP6V0D1 ATP6V0E1 ATP6V1B2 ATP6V1F ATP6V1G1 ATRAID ATRX AURKAIP1 B2M BAG1 BANF1 BBLN BCAP31 BEX1 BEX3 BRD2 BRK1 BSG BTF3 BTG1 BTG2 BUD23 C11orf58 C12orf57 C12orf75 C19orf53 C1orf122 C2CD4B C6orf141 CACNA1A CACNA1D CADPS CALM2 CALR CAMK2N1 CAPNS1 CAPZA2 CAPZB CBX6 CCDC12 CCNI CCNL1 CD164 CD44 CD59 CD63 CD74 CD99 CDC42 CDHR5 CDK5RAP3 CDKN1A CDKN2A CES1 CFL1 CHCHD10 CHCHD2 CHGA CHGB CHLSN CHMP1B CIAO2B CISD1 CKB CLDN3 CLDN4 CLTB CLTC CMTM6 CNBP COA3 COPE COPS9 COPZ1 COTL1 COX17 COX4I1 COX5A COX6A1 COX6C COX7A2 COX7A2L COX7B COX7C COX8A COXFA4L3 CPE CRYBA2 CSDE1 CST3 CSTB CTSA CUTA CYBA CYCS CYP2W1 CYSTM1 DAZAP2 DBI DDC DDIT3 DDT DDX17 DDX3X DDX5 DMAC1 DNAJA1 DNAJB1 DNAJB2 DNAJC12 DNAJC7 DPM3 DPP7 DST DSTN DUSP1 DUSP2 DYNLL1 DYNLT1 ECH1 EDF1 EEF1A1 EEF1D EEF2 EGR1 EGR2 EGR3 EGR4 EID1 EIF1 EIF1AX EIF3A EIF3E EIF3G EIF3H EIF3K EIF3L EIF4A2 EIF4G2 EIF5 ELF3 ELOB ELOC EMC10 ENY2 EPCAM ERGIC3 ERH ERI3 ERP29 ESD ETFA ETFB ETHE1 EZR FABP1 FABP5 FAM120A FAM133B FAM162A FAM174B FAM3D FAM50A FAU FBXW5 FEV FKBP2 FOS FOSB FOXP1 FTH1 FTL FUS FXYD3 GABARAPL2 GADD45GIP1 GAPDH GCG GCH1 GCLC GDI2 GHITM GIPR GMDS GNAQ GNAS GNB2 GNG2 GNG5 GPR160 GPX1 GSN GSTK1 GSTP1 GTF2I GUCY2C GUK1 GULP1 H2AJ H2AZ1 H3-3A H3-3B HACD3 HCFC1R1 HEBP2 HERPUD1 HINT1 HLA-A HLA-B HLA-C HLA-E HMGB1 HMGCS2 HMGN1 HMGN2 HMGN3 HNRNPA0 HNRNPA1 HNRNPA2B1 HNRNPA3 HNRNPC HNRNPH1 HNRNPK HOXB13 HOXB9 HSBP1 HSP90AA1 HSP90AB1 HSP90B1 HSPA1A HSPA1B HSPA5 HSPA8 HSPB1 HSPE1 HSPH1 HYI ID1 ID2 ID3 IDS IER2 IFI27 IGFBP3 ILF3 INSM1 INSR IRF1 ITM2C JCHAIN JTB JUN JUNB JUND KCTD12 KDM6B KIF12 KIF5B KIF5C KLF6 KRT10 KRT18 KRT19 KTN1 LAMTOR4 LAMTOR5 LCN2 LDHA LENG8 LGALS3 LGALS4 LMNA LSM7 LTAP1 MANF MAP2K2 MARCKS MARCKSL1 MCL1 MCOLN3 MDK MDM4 MGLL MGST2 MGST3 MICOS10 MICOS13 MIEN1 MORF4L1 MPC2 MPST MRPL23 MRPL27 MRPL33 MRPL41 MRPL51 MRPL54 MRPL57 MS4A8 MT-ATP6 MT-CO1 MT-CO2 MT-CO3 MT-CYB MT-ND1 MT-ND2 MT-ND3 MT-ND4 MT-ND4L MT-ND5 MT-ND6 MT1E MT1F MT1G MT1X MT2A MYL6 MZT2B N4BP2L2 NACA NAP1L1 NAPA NBEAL1 NDUFA11 NDUFA13 NDUFA2 NDUFA3 NDUFA6 NDUFB1 NDUFB10 NDUFB11 NDUFB3 NDUFB4 NDUFB6 NDUFB7 NDUFB9 NDUFS3 NDUFS4 NDUFS7 NDUFS8 NENF NEU1 NEUROD1 NFKBIA NICOL1 NISCH NKX2-2 NONO NOP10 NOP53 NOSIP NPM1 NPW NR4A1 NR4A2 NT5C3A NUCKS1 NUCLEOLIN NUPR1 OCIAD2 OGA OLFM4 OS9 OST4 P4HB P4HTM PABPC1 PAM PARK7 PARP1 PBXIP1 PCBD1 PCSK1 PCSK1N PDXDC1 PEBP1 PEMT PERP PET100 PFDN2 PFDN5 PFN1 PFN2 PHB1 PHGR1 PHIP PIGR PIN4 PKM PLAC8 PLD3 PLEKHJ1 PNISR PNKD POLR2K POLR2L POMP PPDPF PPIA PPIB PPIG PPP1CB PPP2CA PRAC1 PRDX1 PRDX5 PRDX6 PRELID1 PRSS3 PRUNE2 PSAP PSMA7 PSMB1 PSMB8 PSME1 PSME2 PTGES3 PTMA PTMS PTOV1 PYY QDPR QTRT1 RAB11A RAB11FIP1 RAB26 RAB3B RAC1 RACK1 RAMP1 RAN RANBP1 RASD1 RASSF6 RBM25 RBM3 RBM39 RBM47 RBM5 RBM8A RBX1 RCAN3 REG4 RETREG1 REX1BD RGS2 RHOB RNASEH2C RNF181 RNPS1 ROMO1 RPL10 RPL10A RPL11 RPL12 RPL13 RPL13A RPL14 RPL15 RPL18 RPL18A RPL19 RPL21 RPL22 RPL23 RPL23A RPL24 RPL26 RPL27 RPL27A RPL28 RPL29 RPL3 RPL30 RPL31 RPL32 RPL34 RPL35 RPL35A RPL36 RPL36A RPL36AL RPL37 RPL37A RPL38 RPL39 RPL4 RPL41 RPL5 RPL6 RPL7 RPL7A RPL8 RPL9 RPLP0 RPLP2 RPS10 RPS11 RPS12 RPS13 RPS14 RPS15 RPS15A RPS16 RPS18 RPS19 RPS2 RPS20 RPS21 RPS23 RPS24 RPS25 RPS26 RPS27 RPS27A RPS27L RPS28 RPS29 RPS3 RPS3A RPS4X RPS4Y1 RPS5 RPS6 RPS7 RPS8 RPS9 RPSA RSF1 RSRP1 RTRAF S100A10 S100A11 S100A6 SAP18 SARAF SAT1 SCAND1 SCG5 SCGN SCT SDF2L1 SDHC SEC61B SEC61G SEC62 SELENOK SELENOM SELENOW SERBP1 SERF2 SERGEF SERINC2 SERPINB6 SERTAD1 SET SEZ6L2 SF1 SF3B5 SFPQ SH3KBP1 SIRAL2 SKP1 SLC18A1 SLC25A3 SLC25A5 SLC25A6 SLC38A11 SLC44A1 SMIM22 SMIM24 SMIM26 SNRNP70 SNRPD1 SNRPF SNRPG SNU13 SOD1 SOX4 SPCS2 SPINK1 SQSTM1 SRF SRI SRP9 SRSF3 SRSF9 SSR4 ST13 ST14 STARD10 STAT3 STMN1 STOML2 SUMO1 SUMO2 SUPT5H SYF2 SYT13 TAF1D TAGLN2 TALDO1 TARDBP TBCA TBCB TCF25 TENT5A TFF1 TFF3 TFPI TIMM13 TIMM17B TIMM8B TIMP1 TMA7 TMBIM6 TMED10 TMEM141 TMEM147 TMEM160 TMEM176B TMEM179B TMEM219 TMEM256 TMEM54 TMSB10 TMSB4X TNRC6B TOB1 TOMM7 TPD52 TPH1 TPI1 TPPP3 TPT1 TRA2B TRAPPC4 TRAPPC6A TRIB1 TSC22D1 TSPAN1 TSPAN8 TSTD1 TTC19 TTC3 TTR TUBA1A TUBA1B TUBB4B U2AF1 UBA52 UBB UBC UBE2B UBE2D3 UBE2S UBL5 UBXN1 UCP2 UQCR11 UQCRB UQCRC1 UQCRH UXT VAMP2 VAMP8 VAPA VDAC2 VIL1 VMP1 VPS28 WDR83OS WFDC2 XBP1 YBX1 YPEL5 YTHDC1 YWHAB YWHAE YWHAQ YWHAZ ZFP36 ZFP36L2 ZG16 ZNF207 ZNF593 ZNF706 ZNHIT1

Column: Table4.xlsx-DEG_inf_vs_noninf-Unnamed_0
Caption: Click here for additional data file
Genes (741): ABCA5 ACADVL ACSL5 ACTG1 ACTN4 ADAR AFF4 AGR2 AKAP9 ALDOA ANAPC11 ANAPC16 ANKRD11 ANXA7 AP2S1 APOD APP ARC ARF1 ARF4 ARGLU1 ARL6IP4 ARPC1A ARPC3 ATF3 ATF4 ATOX1 ATP2A2 ATP5F1B ATP5F1C ATP5F1D ATP5F1E ATP5MC1 ATP5ME ATP5MF ATP5MG ATP5MJ ATP5MK ATP5PD ATP5PF ATP5PO ATP6AP1 ATP6V0A1 ATP6V1F ATP6V1G1 ATRAID AURKAIP1 B2M BANF1 BAZ2B BBLN BEX1 BEX2 BEX3 BRD2 BRK1 BSG BTG1 BTG2 C11orf58 C12orf57 C12orf75 C1orf122 C2CD4B CACNA1A CADPS CALM1 CALM2 CALM3 CALR CAMK2D CAMK2N1 CARHSP1 CAST CASZ1 CBX6 CCDC107 CCDC12 CCNL1 CD164 CD63 CD74 CD99 CDC42 CDH17 CDHR5 CDK5RAP3 CDKN1A CDKN2A CES1 CFL1 CHCHD10 CHCHD2 CHGA CHGB CHLSN CHMP3 CIRBP CISD1 CKB CLDN3 CLDN4 CLDN7 CLIC1 CLK1 CLTB CLTC COA3 COMMD6 COPE COPS9 COX17 COX4I1 COX5A COX5B COX6A1 COX6B1 COX6C COX7A2 COX7A2L COX7B COX7C COX8A COXFA4L3 CPE CRYBA2 CSDE1 CSNK2B CST3 CTSD CUTA CYBA CYP2W1 DAZAP2 DDAH2 DDC DDIT3 DDX17 DDX46 DDX5 DGUOK DNAJA1 DNAJB1 DPM3 DRAP1 DSP DST DSTN DUSP1 DUSP2 DYNC1H1 DYNLL1 DYNLRB1 DYNLT1 EDF1 EEF1A1 EEF1B2 EEF1D EEF2 EGR1 EGR2 EGR3 EGR4 EID1 EIF1 EIF3F EIF3G EIF3K EIF3L EIF4B EIF4G2 EIF5A EIF6 ELF3 EMC10 ENO1 EPCAM ERBB3 ERI3 ERP29 ESD ETFA EXOC7 FABP1 FABP5 FAM120A FAM133B FAM162A FAU FBXL15 FCGRT FEV FIBP FKBP1A FKBP2 FOS FOSB FTH1 FTL FUS FXYD3 GABARAPL2 GADD45GIP1 GAPDH GCG GCLC GLUL GNAQ GNAS GNG5 GPX4 GSN GSTK1 GSTP1 GTF2A2 GTF2I GUCY2C GUK1 GULP1 H1-10 H2AJ H2AZ1 H3-3A H3-3B H4C3 HADHA HAX1 HDAC1 HDLBP HEBP2 HERPUD1 HIGD2A HINT1 HLA-A HLA-B HLA-C HLA-E HMGB1 HMGN1 HMGN2 HMGN3 HNRNPA0 HNRNPA1 HNRNPA2B1 HNRNPA3 HNRNPDL HNRNPH1 HNRNPH3 HNRNPK HNRNPR HOXB13 HSD17B12 HSP90AA1 HSP90AB1 HSP90B1 HSPA1A HSPA1B HSPA8 HSPB1 HSPE1 HSPH1 ID1 ID2 ID3 IDS IER2 IFI27 IGFBP3 ILF3 INSM1 IP6K2 IRF1 ISCU ISG15 ITM2B JCHAIN JUN JUNB JUND JUP KCTD12 KDELR1 KIF5C KLF4 KMT2A KRT10 KRT18 KRT19 KRT8 KTN1 LAMP1 LAMTOR1 LDHA LDHB LENG8 LGALS3 LGALS3BP LGALS4 LLGL2 LMNA LRPAP1 LSM7 LUC7L3 MACROH2A1 MAGED2 MANF MARCKS MATR3 MAZ MCL1 MCOLN3 MDK MGLL MICOS10 MICOS13 MIEN1 MIF MLF2 MPC2 MPHOSPH8 MRPL20 MRPL23 MRPL27 MRPL33 MRPL41 MRPL54 MRPL55 MRPL57 MRPS16 MRPS33 MRPS34 MS4A8 MT-ATP6 MT-CO1 MT-CO2 MT-CO3 MT-CYB MT-ND1 MT-ND2 MT-ND3 MT-ND4 MT-ND4L MT-ND5 MT-ND6 MT1E MT1F MT1G MT1X MT2A MTDH MUC13 MYL12B MYL6 MZT2A MZT2B NACA NAP1L1 NBEAL1 NCOR1 NDFIP1 NDUFA1 NDUFA11 NDUFA2 NDUFA3 NDUFAB1 NDUFAF8 NDUFB1 NDUFB11 NDUFB2 NDUFB3 NDUFB4 NDUFB6 NDUFB7 NDUFC1 NDUFS4 NDUFS5 NDUFS6 NDUFS7 NDUFS8 NEDD8 NEDD9 NEU1 NEUROD1 NFASC NFKBIA NFKBIZ NICOL1 NKX2-2 NME3 NONO NOP10 NOP53 NOVA1 NPC2 NPDC1 NPM1 NPW NR4A1 NR4A2 NTHL1 NUCKS1 NUCLEOLIN NUDC NUDT14 NUPR1 OCIAD2 OLFM4 OST4 OTUB1 P4HB P4HTM PAM PCBP2 PCM1 PCSK1 PCSK1N PDAP1 PDIA3 PEBP1 PEMT PFDN5 PFN1 PFN2 PHGR1 PIGR PIN4 PKIB PKM PLAC8 PLD3 PNISR PNN PNRC1 POLR2F POLR2G POLR2I POLR2J POLR2L POMP PPA1 PPDPF PPIB PPIG PPP1R2 PPP2CA PPP2R1A PRAC1 PRDX1 PRDX2 PRDX5 PRELID1 PRMT1 PRRC2C PRSS3 PSAP PSMA7 PSMB1 PSMB5 PSMB6 PSMB7 PSMC1 PSMD8 PSME1 PSME2 PTGES2 PTGES3 PTMA PTMS PTP4A2 PYY QDPR RAB11A RAB11B RAB1A RAB26 RAB3GAP2 RAB7A RABAC1 RABL6 RAC1 RACK1 RAD23A RAMP1 RAN RASD1 RBM25 RBM39 RBM5 RBM8A RCAN3 REG4 RGS2 RHOB RHOC RNF7 RNPS1 ROMO1 RPL10 RPL10A RPL12 RPL13 RPL13A RPL14 RPL15 RPL17 RPL18 RPL18A RPL19 RPL21 RPL22 RPL22L1 RPL23 RPL23A RPL24 RPL26 RPL27A RPL28 RPL29 RPL3 RPL30 RPL31 RPL32 RPL34 RPL35 RPL35A RPL36 RPL36A RPL36AL RPL37 RPL37A RPL38 RPL39 RPL4 RPL41 RPL5 RPL6 RPL7 RPL7A RPL8 RPL9 RPLP0 RPLP1 RPLP2 RPS10 RPS11 RPS12 RPS13 RPS14 RPS15 RPS15A RPS16 RPS18 RPS19 RPS2 RPS20 RPS21 RPS23 RPS24 RPS25 RPS26 RPS27 RPS27A RPS28 RPS29 RPS3 RPS3A RPS4X RPS4Y1 RPS5 RPS6 RPS7 RPS8 RPS9 RPSA RSF1 RSRP1 RTRAF S100A10 S100A11 S100A13 S100A16 S100A6 SAP18 SAT1 SAT2 SCAF11 SCAMP5 SCAND1 SCG5 SCGN SCP2 SCT SDF2L1 SEC61A1 SEC61B SEC61G SELENOK SELENOM SELENOW SERBP1 SERF2 SERGEF SERP1 SERPINB1 SET SEZ6L2 SF1 SF3B5 SH3BGRL3 SH3KBP1 SIRAL2 SIVA1 SKP1 SLC18A1 SLC25A3 SLC25A5 SLC25A6 SLC38A11 SLIRP SMDT1 SMIM22 SMIM26 SNF8 SNRNP70 SNRPC SNRPD1 SNRPD2 SNRPD3 SNRPE SNRPF SNRPG SNU13 SOX4 SPINK1 SPINT2 SQSTM1 SRF SRP14 SRP9 SRRM2 SRSF2 SRSF3 SRSF7 SSBP1 SSBP3 SSR4 ST13 ST14 ST6GAL1 STARD10 STMN1 STOML2 SUB1 SUMO1 SURF1 SYT13 TAF1D TAGLN2 TAPBP TBCB TCEAL4 TCEAL9 TENT5A TFF1 TFF3 TFPI TIMM13 TIMM17B TIMP1 TM4SF5 TMA7 TMBIM6 TMC4 TMEM141 TMEM160 TMEM219 TMEM258 TMEM59 TMSB10 TMSB4X TNRC6B TOMM22 TOMM7 TPD52 TPH1 TPI1 TPM3 TPPP3 TPR TPT1 TRA2B TRAPPC1 TRIB1 TRIR TSPAN1 TSPAN13 TSTD1 TTR TUBA1A TUBA1B TUBB TUBB4B TUFM TXNDC17 U2AF1 UBA52 UBB UBC UBE2D2 UBE2L3 UBE2S UBL5 UBXN4 UCP2 UFC1 UQCC5 UQCR10 UQCR11 UQCRB UQCRC1 UQCRFS1 UQCRH UQCRQ VAMP2 VCP VDAC2 VMP1 VWA5B2 WASF2 WDR83OS WFDC2 YBX1 YIF1A YTHDC1 YWHAB YWHAE YWHAQ ZFAND2B ZFP36 ZFP36L2 ZNF706

Column: Table3.csv--OR4M2
Caption: Click here for additional data file
Genes (139): CALML3 CAMK2B CNGA2 CNGB1 GNAL GNG13 OR10A6 OR10G6 OR10H1 OR10H4 OR10J1 OR10K1 OR10P1 OR10R2 OR10V1 OR11H4 OR11H7 OR13A1 OR13C2 OR13C5 OR13F1 OR13H1 OR13J1 OR14A16 OR1B1 OR1J4 OR1L1 OR1L4 OR1L6 OR1M1 OR2A14 OR2A2 OR2A4 OR2A7 OR2AE1 OR2AG2 OR2AP1 OR2C1 OR2D2 OR2F1 OR2L2 OR2L5 OR2L8 OR2M5 OR2T27 OR2T29 OR2T5 OR2T6 OR2V2 OR2Z1 OR3A3 OR4A16 OR4A5 OR4C11 OR4C12 OR4C15 OR4C16 OR4C3 OR4C5 OR4D1 OR4E1 OR4F21 OR4K5 OR4Q2 OR4S1 OR51A7 OR51B4 OR51B5 OR51B6 OR51E1 OR51G1 OR51M1 OR51Q1 OR52A1 OR52A5 OR52B4 OR52E2 OR52E4 OR52E8 OR52J3 OR52N4 OR52W1 OR56A5 OR56B4 OR5AC2 OR5AL1 OR5AN1 OR5AP2 OR5AR1 OR5AU1 OR5B12 OR5B17 OR5B2 OR5B21 OR5C1 OR5D14 OR5D18 OR5F1 OR5H1 OR5H14 OR5I1 OR5J2 OR5K2 OR5L1 OR5M1 OR5M10 OR5M11 OR5M3 OR5M8 OR5P3 OR5T2 OR5T3 OR5V1 OR6B2 OR6C76 OR6K2 OR6N1 OR6N2 OR6Q1 OR6T1 OR7A5 OR7C1 OR7D2 OR7E24 OR7G1 OR7G2 OR8D4 OR8H2 OR8H3 OR8I2 OR8J3 OR8K3 OR8U3 OR9A2 OR9G9 OR9I1 PRKACB SLC8A2 SLC8A3

Column: fcell-10-841090.nxml--TF
Caption: we used ChEA3 for TF enrichment analysis. The top 10 TFs were shown in **Table 2**  The results of transcriptive factor enrichment analysis from ChEA3, compared between EC-UC and EC-ConMYRFLIRF9ISXIRF7BATF2CDX1IRF1SP100ATOH1ARID5A
Genes (10): ARID5A ATOH1 BATF2 CDX1 IRF1 IRF7 IRF9 ISX MYRFL SP100
